Gene lists read by software from the paper's tables and supplementary files (Rummagene). Names were converted to human gene symbols, whatever the organism studied; row order is not kept.

Genes (80): ADAM8, ANXA1, ANXA2, AOAH, APLP2, APMAP, ASCC2, CANX, CASP8, CLTC, CNOT1, CPVL, CSF1R, CTSS, CYRIB, DDX5, DENND5A, DOCK11, DOCK2, DUSP1, ESYT2, FAM91A1, FGR, GCA, GRK2, GRN, GZMB, HBB, HERPUD1, HEXB, HSPA5, IGF2R, IQGAP1, ITGA4, ITGA5, ITGB2, ITGB7, JAML, LCP1, LILRB2, LRRK2, LSP1, MNDA, MYO1F, NAAA, NCF2, NCKAP1L, NCSTN, NFKBIA, NSMAF, NXF1, PARP4, PIK3AP1, PIK3CD, PILRA, PLBD1, PPT1, PREX1, PTPRC, PTPRE, RGS2, SAMHD1, SASH3, SEC24B, SERPINA1, SLC11A1, SORL1, STARD7, STAT1, STK10, STT3B, SUN2, TAP1, TCIRG1, TKT, TM9SF3, TMEM70, TNFAIP2, TNFRSF1B, VCAN
Column: 41598_2021_94003_MOESM4_ESM.xlsx-Table_S3-Gene
Caption: Supplementary Table S3

Genes (82): ADAM8, ADGRE5, ANXA1, ANXA2, AOAH, APLP2, APMAP, ASCC2, CANX, CASP8, CLTC, CNOT1, CPVL, CSF1R, CTSS, CYRIB, DDX5, DENND5A, DOCK11, DOCK2, DUSP1, ESYT2, FAM91A1, FGR, GCA, GRK2, GRN, GZMB, HBB, HERPUD1, HEXB, HSPA5, IGF2R, IQGAP1, ITGA4, ITGA5, ITGB2, ITGB7, JAML, LCP1, LILRB2, LRRK2, LSP1, MNDA, MYO1F, NAAA, NCF2, NCKAP1L, NCSTN, NFKBIA, NSMAF, NXF1, PARP4, PIK3AP1, PIK3CD, PILRA, PLBD1, PPT1, PREX1, PTPRC, PTPRE, QARS1, RGS2, SAMHD1, SASH3, SEC24B, SERPINA1, SLC11A1, SORL1, STARD7, STAT1, STK10, STT3B, SUN2, TAP1, TCIRG1, TKT, TM9SF3, TMEM70, TNFAIP2, TNFRSF1B, VCAN
Column: 41598_2021_94003_MOESM4_ESM.xlsx-Table_S3-Ensembl_gene_ID
Caption: Supplementary Table S3

Paper: PMC8333095
